Paper: PMC7785587
Gene lists read by software from the paper's tables and supplementary files (Rummagene). Names were converted to human gene symbols, whatever the organism studied; row order is not kept.

Column: Data_Sheet_1.xlsx-25OHD_107_2-Unnamed_1; Data_Sheet_1.xlsx-25OHD_113_1-Gene
Caption: genomic regions, accounting for approximately 3% of FGF23 variation. Detailed information is provided in **Supplementary Table 1**  Click here for additional data file
Genes (70): ALDH1A2, CYP7A1, HAL, SDR42E1, ADAR, CUX2, VGF, NPHS1, REST, PEAK1, APOE, DSG1, DNAH11, BCAS1, HLA-DQB1, EHBP1, GATA4, CYP26A1, GCKR, SAXO6, CELSR2, POU2F3, GRID1, PADI1, CETP, PLA2G3, ZPR1, EBF2, DGAT2, LIPG, SLCO1B1, ASH1L, EXOC4, PEX10, USP3, MAFB, GALNT2, SHANK2, DOCK7, PPP6R2, DLK1, GC, PCSK9, NRIP1, HSD17B11, PDILT, CADM2, SERPINB11, CNOT3, MAT1A, CPS1, SULT2A1, CYP24A1, DOK7, ZNF680, MEF2A, RETREG3, ADH1B, KIF20B, APOC1, ABCA1, PDE3B, FOXO6, LDLR, CYP2R1, APOB, MED23, SEC23A, CARMIL1, KLK10

Column: Data_Sheet_1.xlsx-25OHD_113_1-RefSeq_name
Caption: genomic regions, accounting for approximately 3% of FGF23 variation. Detailed information is provided in **Supplementary Table 1**  Click here for additional data file
Genes (96): CADM2, RSPH14, GRID1, BCAS1, EDN2, CD248, EXOC4, PEAK1, CD38, CCDC93, SHANK2, PLA2G3, ASH1L, PEX10, MEF2A, CYP24A1, CUX2, PADI1, WIPI1, TCHH, SEC23A, KIF20B, ZNF680, NRIP1, CYP26A1, APOC1, NPHS1, TRPS1, SULT2A1, MAN2A1, PDE3B, MTARC1, SLCO1B1, ADH1B, APOE, GALNT2, APOA1, CETP, NPAS2, TSKU, RETREG3, MC4R, DOK7, MAT1A, VGF, PPP6R2, REST, ABCA1, MAFB, PCSK9, GATA4, CPS1, HLA-DQB1, DLK1, ADH1A, ZFHX3, DNAH11, IL22, GCKR, CELSR2, EHBP1, HDGFL1, ALG10B, ZPR1, MAF, HAL, LIPG, SERPINB11, DGAT2, EBF2, GJA1, UGT1A5, APOB, MED23, LIPC, HRNR, CNOT3, TM6SF2, PDILT, KLK10, CYP7A1, CYP2R1, FLG, ADAR, TFDP2, HSD17B11, SDR42E1, CARMIL1, DSG1, PRIM2, DOCK7, LDLR, GC, USP3, ZNF808, POU2F3

Column: Data_Sheet_1.xlsx-25OHD_143_0-Gene
Caption: genomic regions, accounting for approximately 3% of FGF23 variation. Detailed information is provided in **Supplementary Table 1**  Click here for additional data file
Genes (88): TRPS1, ADAR, DLK1, SLCO1B1, UGT2B7, BCAS1, GCKR, PLA2G3, ABO, SULT2A1, GALNT2, AKR1A1, CNOT3, PEX10, CUX2, PEAK1, HTR4, KIF20B, BCL7C, LIPG, SERPINB11, GRID1, KLK10, DNAH11, DOCK7, APOB, POU2F3, CPS1, NRIP1, COG5, DSG1, EBF2, RAB2A, SAXO6, APOC1, NPHS1, DCST2, CETP, PADI1, ADH1B, RBM6, DGAT2, MAT1A, MAFB, HAL, PDILT, SHANK2, CELSR2, CADM2, CARMIL1, EXOC4, ABCA1, CYP24A1, PDE3B, GC, HLA-DQB1, MED23, LDLR, PURG, APOE, CYP7A1, TENT5B, CYP2R1, USP3, REST, MAGED1, FOXO6, EHBP1, PPP6R2, CYP26A1, SEC23A, RABGAP1, VGF, RETREG3, ZPR1, PCSK9, ALDH1A2, PPP1R13B, ZNF680, GATA4, ZNF491, MEF2A, HSD17B11, UGT2B4, SDR42E1, ASH1L, SUGP1, DOK7
